Paper: PMC11588644
Source: Rummagene, which extracts columns of genes from supplementary tables. Genes are given as human symbols even where the study used another organism, and not in the table's order.

Column: 41375_2024_2374_MOESM1_ESM.docx-7-Gene
Genes (35): ASXL1, BCOR, BRAF, CALR, CBL, CSF3R, DDX41, DNMT3A, ETNK1, ETV6, EZH2, FLT3, GATA2, IDH1, IDH2, JAK2, KDM6A, KIT, KRAS, MPL, NPM1, NRAS, PHF6, PPM1D, PTPN11, RUNX1, SETBP1, SF3B1, SH2B3, SRSF2, STAG2, TP53, U2AF1, UBA1, WT1
